Paper: PMC10698189
Gene lists read by software from the paper's tables and supplementary files (Rummagene). Names were converted to human gene symbols, whatever the organism studied; row order is not kept.

Column: 41467_2023_43790_MOESM5_ESM.xlsx-Sheet1-Gene_symbols_of_the_genes_comprising_the_sensitizer_signature_in_Figure_6a_Supplementary_Data_Table_2a; 41467_2023_43790_MOESM8_ESM.xlsx-Sheet1-Figure_1a_data
Caption: received CAR-T therapy24. We generated a “sensitizer signature” (gene list found in Supplementary Data **2a**)  Supplementary Data 2
Genes (124): SOCS1 FOXA3 EFNB1 ATG12 DOCK2 PRPF4 TGFBR1 PDHB MTMR4 GSTO2 GATA4 WIPI2 PTPN2 CAT SHOC2 MED13L ECSIT TRAF2 IKBKG LAMA4 AK8 MED16 LRRC4C NSFL1C ATP5F1A SENP2 CFL2 NOS3 FZD10 COX7A2 SIPA1 WNT5B SEC61B NFKB2 SIGLEC1 NDUFB9 NDUFA6 MEF2C NECTIN2 MAP2K1 RBM48 SHC3 RAC2 FBXO32 STAT1 PNLIP IFNGR1 PLG IRS1 NRBF2 ROBO3 TUFM PFKFB4 ALDOC PPP3R2 TAP1 IL6 APH1A MED13 KLC3 FPR2 PAK2 PPP1CB STUB1 PPP3CA VDAC3 SNRPD3 NUP210 AIRE MMP14 VAMP8 COX4I2 TAB2 BRAF SGMS1 CACNG8 FBXO6 CXADR IRF3 CTSK COX7C ATF4 NCKAP1L THOC6 G6PC2 UBE2D3 ULK2 PLXNB3 ADCY2 ENO3 TNFRSF11A SNRPD1 SEC31A IFNE AFP ICAM1 NTN1 SDHD PPBP GPC4 ABCD4 NUP88 COX8A JAK2 RAPGEF4 AMPD2 SPATA13 MCM2 UBE2G2 LMAN1 MAPK11 BCL2L1 MAP3K7 NCOR2 EPHB1 NBL1 DHX33 GCLC HLA-E SAP18 LPAR2 IMPDH2 PARD6B IRF1

Column: 41467_2023_43790_MOESM5_ESM.xlsx-Sheet1-Gene_symbols_of_the_genes_comprising_the_JAK_STAT_MHC-I_signature_in_Figure_6b_Supplementary_Data_Table_2b
Caption: received CAR-T therapy24. We generated a “sensitizer signature” (gene list found in Supplementary Data **2a**)  Supplementary Data 2
Genes (5): SOCS1 IRF1 HLA-E STAT1 TAP1
